Paper: PMC13646509 (part 2 of 2)
Source: Rummagene, which extracts columns of genes from supplementary tables. Genes are given as human symbols even where the study used another organism, and not in the table's order.

Column: CAS-9999-0-s006.xls-II_INTERFERON_RESPONSIVE_30GENE-Unnamed_88
Genes (15): HSD17B7 LPXN STXBP4 LARP1 KSR1 TRIM35 LIMS4 KCNH5 SIN3A NRL IRF5 MAFF ITSN1 PPARG MCM9

Column: CAS-9999-0-s006.xls-II_INTERFERON_RESPONSIVE_30GENE-Unnamed_89
Genes (14): ORAI1 LRR1 LARP4B SYNCRIP PTPN2 HSPA1B SMIM30 MBTD1 TRIM38 LSM14A IRF7 MLKL KDM3A KIT

Column: CAS-9999-0-s006.xls-II_INTERFERON_RESPONSIVE_30GENE-Unnamed_90
Genes (14): TRIM45 MAPRE1 LLGL2 KLHDC1 SP100 RAB20 MPEG1 TLR2 LRRC8D LGALS3BP KHK OSBPL10 IRF8 HSPA4

Column: CAS-9999-0-s006.xls-II_INTERFERON_RESPONSIVE_30GENE-Unnamed_91
Genes (15): STAT1 LPGAT1 MCPH1 MTHFR TLR3 OTOG LSM14A IRF9 KLHL6 RAB43 HSPA9 TRIM46 MAP2K6 MPHOSPH6 LPCAT1

Column: CAS-9999-0-s006.xls-II_INTERFERON_RESPONSIVE_30GENE-Unnamed_92
Genes (15): LXN LRIG1 MREG PER1 TLR4 MAP3K7 LTA4H LARGE1 STAT2 MXD1 IDE TRIM48 ISG15 MEF2B RAB7B

Column: CAS-9999-0-s006.xls-II_INTERFERON_RESPONSIVE_30GENE-Unnamed_93
Genes (15): TNF STING1 LTBP2 RAF1 MBD3 LPP ISG20 MAP4K5 MRPL27 PKD1L1 MERTK NFKBID IL12RB2 LRP8 TRIM5

Column: CAS-9999-0-s006.xls-II_INTERFERON_RESPONSIVE_30GENE-Unnamed_94
Genes (15): LUZP1 MRPL41 TANK MICU1 ISOC1 LXN MEST RPL13A MCM3 TP53 LRRC1 INTS14 NKRF PLAAT5 TRIM6

Column: CAS-9999-0-s006.xls-II_INTERFERON_RESPONSIVE_30GENE-Unnamed_95
Genes (15): MCPH1 MRPL48 MINAR1 MGME1 TXK ITGB7 TRIM62 MAPK13 NLGN3 LYAR INTS2 RPS6KB1 TBK1 PLAU LTB

Column: CAS-9999-0-s006.xls-II_INTERFERON_RESPONSIVE_30GENE-Unnamed_96
Genes (15): SEC61A1 LYSMD2 TYK2 MFSD6 TBKBP1 PLK3 MIS18BP1 TRIM68 MCM2 MAP2K3 ITPK1 MIX23 MRPS26 NR1D2 JAK2

Column: CAS-9999-0-s006.xls-II_INTERFERON_RESPONSIVE_30GENE-Unnamed_97
Genes (15): MAP3K1 PLSCR2 TRIM8 MOB1B IVD MCM7 KLRK1 MIS12 VAMP3 TP53 NR4A1 MRTFA MTFR1 MACF1 SHFL

Column: CAS-9999-0-s006.xls-II_INTERFERON_RESPONSIVE_30GENE-Unnamed_98
Genes (14): MAPKAPK2 MYO5A NR4A2 MS4A12 MRE11 MARCHF3 TRAF3 MERTK VCAM1 VAMP4 LAP3 SIRPA KIAA1958 PMEPA1

Column: CAS-9999-0-s006.xls-II_INTERFERON_RESPONSIVE_30GENE-Unnamed_99
Genes (14): MX1 NR4A3 LATS2 KLHL30 MBOAT1 ASPNAT SLC11A1 VIM MKNK1 TREX1 PMFBP1 YBX1 MRS2 MEIS3

Column: CAS-9999-0-s006.xls-II_INTERFERON_RESPONSIVE_30GENE-Unnamed_100
Genes (14): MC3R NDEL1 MMD NUFIP2 MMP9 MRPL51 SLC22A5 TRIM41 PNMA1 MX2 VPS26B LCP2 KPNA1 MTSS1

Column: CAS-9999-0-s006.xls-II_INTERFERON_RESPONSIVE_30GENE-Unnamed_101
Genes (14): NUP210L WAS NDUFAF7 MMP2 MTCP1 SLC26A6 LGALS3BP MICAL3 MYO10 LGALSL NAA40 PPP1R14D MZT2B TRIM56

Column: CAS-9999-0-s006.xls-II_INTERFERON_RESPONSIVE_30GENE-Unnamed_102
Genes (13): TRIM6 NDUFS6 MTRES1 SLC30A8 N4BP3 NAGK PPP1R16B WNT5A LPCAT3 NCAPD2 LY6E OTULIN MOSPD3

Column: CAS-9999-0-s006.xls-II_INTERFERON_RESPONSIVE_30GENE-Unnamed_103
Genes (13): MYBL2 ZYX PRRG4 PAF1 NCALD LYSMD2 MAFG TRIM65 NCAM2 SNCA MYCL NCBP1 NME7

Column: CAS-9999-0-s006.xls-II_INTERFERON_RESPONSIVE_30GENE-Unnamed_104
Genes (13): NMT1 NDUFS6 PSD MAP10 MYEF2 MYOM1 NDUFS3 NDUFA8 MARCHF1 PCF11 MPDZ SP100 TTLL12

Column: CAS-9999-0-s006.xls-II_INTERFERON_RESPONSIVE_30GENE-Unnamed_105
Genes (13): PDCD1LG2 NELFE PTCHD1 MPZL3 TXK MT2A NELFA NEB STAT1 MAPK9 NSA2 MYL4 MYOZ1

Column: CAS-9999-0-s006.xls-II_INTERFERON_RESPONSIVE_30GENE-Unnamed_106
Genes (13): MTHFD2 TYK2 NFATC1 NAMPT NEMF NEBL PDE4A STX4 MVD NAXD MESD PTPRR NSMCE4A

Column: CAS-9999-0-s006.xls-II_INTERFERON_RESPONSIVE_30GENE-Unnamed_107
Genes (13): UBE2K NANS NDRG2 NFATC3 RAMP3 NIPA2 MXD4 METRNL MVP NIN NT5DC1 PITPNM1 STX8

Column: CAS-9999-0-s006.xls-II_INTERFERON_RESPONSIVE_30GENE-Unnamed_108
Genes (13): PLK3 USP18 NPAS2 REL MX1 NUP210 OXSM MYBL1 MGAT2 NCBP1 NLRX1 NFATC3 STXBP1

Column: CAS-9999-0-s006.xls-II_INTERFERON_RESPONSIVE_30GENE-Unnamed_109
Genes (12): MYO1C STXBP2 NMT1 NDE1 MX2 USP27X RGS16 POLG2 NHERF1 NR1D2 OAS2 PABIR2

Column: CAS-9999-0-s006.xls-II_INTERFERON_RESPONSIVE_30GENE-Unnamed_110
Genes (13): OAS3 STXBP3 NPIPA1 RGS4 MYD88 NT5E NOP14 USP29 MLLT11 NDUFAF3 PPP1R10 MYO1F PBDC1

Column: CAS-9999-0-s006.xls-II_INTERFERON_RESPONSIVE_30GENE-Unnamed_111
Genes (13): STXBP4 NXPE3 PRAM1 PBX1 OGFOD1 NAMPT NUAK1 MPZL1 RND3 WNT5A NR2C2 NELFE NFATC2

Column: CAS-9999-0-s006.xls-II_INTERFERON_RESPONSIVE_30GENE-Unnamed_112
Genes (13): SYNCRIP NRDC MRPL10 RPH3A NUDT13 NIPA1 OMG NCOA3 NEURL1B PDCD6 YTHDF2 OSTF1 PRKAB2

Column: CAS-9999-0-s006.xls-II_INTERFERON_RESPONSIVE_30GENE-Unnamed_113
Genes (13): NUP85 TLR2 OSGEP NFKB1 MRPS34 YTHDF3 PECR NUP205 OTULINL RRAD PSD NIPA2 NIPAL2

Column: CAS-9999-0-s006.xls-II_INTERFERON_RESPONSIVE_30GENE-Unnamed_114
Genes (13): MUS81 TLR3 PFDN4 ORC6 NLRP3 RUNDC1 PTPN23 PCLAF PAQR7 ZBP1 OAT NFKBIA NKAP

Column: CAS-9999-0-s006.xls-II_INTERFERON_RESPONSIVE_30GENE-Unnamed_115
Genes (12): NPFFR2 PARP6 MVD SAFB2 NLRC5 OSBPL3 OLFML2B NOXO1 PYGM TLR4 PFKFB4 PDE4DIP

Column: CAS-9999-0-s006.xls-II_INTERFERON_RESPONSIVE_30GENE-Unnamed_116
Genes (12): MYO10 PDE6D PHB2 PFDN1 PARM1 OLR1 NT5C2 TNF NMI RAB3GAP1 SDAD1 OASL

Column: CAS-9999-0-s006.xls-II_INTERFERON_RESPONSIVE_30GENE-Unnamed_117
Genes (12): PEX19 OPN3 NDEL1 PILRB ODF2 NT5C3B PLAUR PHLDA1 NOD1 SEMA6A RBM15 TP53

Column: CAS-9999-0-s006.xls-II_INTERFERON_RESPONSIVE_30GENE-Unnamed_118
Genes (12): SGMS2 PGPEP1 PABPC4 NUP93 PLA2G6 OGDH PLRG1 NDUFS1 TRIM21 NUCKS1 PLEKHB1 REL

Column: CAS-9999-0-s006.xls-II_INTERFERON_RESPONSIVE_30GENE-Unnamed_119
Genes (12): PLXND1 OAS2 PHF10 NUDT4 TXK PALLD PLEKHF1 SH2D2A NEK6 RELB OPTN PLAC8

Column: CAS-9999-0-s006.xls-II_INTERFERON_RESPONSIVE_30GENE-Unnamed_120
Genes (11): PLEKHO1 PNN OAS3 NUP205 NEMF SIK1 TYK2 PHF6 PNMA1 OR9A4 PAPSS2

Column: CAS-9999-0-s006.xls-II_INTERFERON_RESPONSIVE_30GENE-Unnamed_121
Genes (12): SLC38A2 RND1 UBD PASK NMT1 PNPLA7 PLSCR1 OASL POLD2 OSBPL3 PKP4 PDE1B

Column: CAS-9999-0-s006.xls-II_INTERFERON_RESPONSIVE_30GENE-Unnamed_122
Genes (12): PLK1 PDXK SLC3A2 VAMP3 PLXDC1 OGFR PCLO OGDH PRKACB OXCT1 PPM1B SAFB2

Column: CAS-9999-0-s006.xls-II_INTERFERON_RESPONSIVE_30GENE-Unnamed_123
Genes (11): PRKCB PRSS50 VAMP4 PADI2 SLC7A1 OSBPL3 PDZD11 PLPP6 SAMD8 P2RY14 PDGFC

Column: CAS-9999-0-s006.xls-II_INTERFERON_RESPONSIVE_30GENE-Unnamed_124
Genes (11): PHACTR2 SARAF PARP12 PAFAH1B2 PSD3 PLXNB2 SMOX PAQR3 VIM PSMB7 PDHB

Column: CAS-9999-0-s006.xls-II_INTERFERON_RESPONSIVE_30GENE-Unnamed_125
Genes (12): PARP14 VPS26B PGAP3 PSMD13 QPRT PI4K2A PAK6 PMS2 PEX19 SBDS SPAG9 PPP3CC

Column: CAS-9999-0-s006.xls-II_INTERFERON_RESPONSIVE_30GENE-Unnamed_126
Genes (12): PFKFB1 SERTAD1 PGRMC2 RAB3IP PRKAB1 WAS POC1A PAQR4 PTPN22 PIEZO1 SPESP1 PDE4B

Column: CAS-9999-0-s006.xls-II_INTERFERON_RESPONSIVE_30GENE-Unnamed_127
Genes (12): RAB4A PRKACA PDE8A SET PLPP3 WNT5A PELI1 PSMB2 PTPRA SPIN4 PHF6 PLCB3

Column: CAS-9999-0-s006.xls-II_INTERFERON_RESPONSIVE_30GENE-Unnamed_128
Genes (12): PFKP SF3B1 RAB6B PKP4 PLEKHD1 RABGAP1L ZNF697 PTBP1 PLXND1 PSPH STAP2 PEX19

Column: CAS-9999-0-s006.xls-II_INTERFERON_RESPONSIVE_30GENE-Unnamed_129
Genes (12): PMP22 PFKP RALBP1 PLPP6 PTPRJ RALGPS2 PLXND1 PIM1 SIK1 ZYX PTBP3 TBXT

Column: CAS-9999-0-s006.xls-II_INTERFERON_RESPONSIVE_30GENE-Unnamed_130
Genes (11): PNPLA6 SKIL PLXNB2 QDPR PPT1 RARB RAMP1 PTK2 PLA2G4A PGD TET2

Column: CAS-9999-0-s006.xls-II_INTERFERON_RESPONSIVE_30GENE-Unnamed_131
Genes (11): RBPJ PIGQ PMS2 SLC25A25 RAPGEF4 QSER1 PPP2R5C PUS10 TFRC PRR5 PLSCR1

Column: CAS-9999-0-s006.xls-II_INTERFERON_RESPONSIVE_30GENE-Unnamed_132
Genes (10): RECQL PUS7 PIP5K1A PSAP POLE3 PPP4R1 RARG TGIF1 PML RAB8A

Column: CAS-9999-0-s006.xls-II_INTERFERON_RESPONSIVE_30GENE-Unnamed_133
Genes (11): QNG1 PTDSS2 RGS1 TMEM52 PNP RANGAP1 RASA3 PTPRM POP4 PLK3 SLC38A2

Column: CAS-9999-0-s006.xls-II_INTERFERON_RESPONSIVE_30GENE-Unnamed_134
Genes (11): TMTC3 SLC3A2 PNPT1 PLXND1 QPRT RIC8A PPM1G RAP2B RCBTB2 RAB5A PYHIN1

Column: CAS-9999-0-s006.xls-II_INTERFERON_RESPONSIVE_30GENE-Unnamed_135
Genes (11): PPIF RGS10 PRDX2 PSMA2 TNF RC3H2 RAMP1 SLC5A3 RIOK1 RAPGEF1 RARS1

Column: CAS-9999-0-s006.xls-II_INTERFERON_RESPONSIVE_30GENE-Unnamed_136
Genes (11): RB1 PSMA3 SLC7A6OS TNFAIP3 RELB PRR5 PPP2R2C RHEBL1 RASA1 RASAL1 RMC1

Column: CAS-9999-0-s006.xls-II_INTERFERON_RESPONSIVE_30GENE-Unnamed_137
Genes (11): RBMS3 RPL18 RETREG3 RBKS PSMB2 TNFRSF25 PSMB10 RIPK3 RASGRP3 SMAD7 PPP2R3C

Column: CAS-9999-0-s006.xls-II_INTERFERON_RESPONSIVE_30GENE-Unnamed_138
Genes (11): RCBTB2 RB1CC1 RGS13 RPL37A TNFRSF4 SON RBM28 PSMD4 PSMB2 RND3 PREPL

Column: CAS-9999-0-s006.xls-II_INTERFERON_RESPONSIVE_30GENE-Unnamed_139
Genes (11): RDH10 RPS11 TNFSF11 SPAG9 PTK2 PSMB8 RBM41 RBM44 RNF123 PRORP RORA

Column: CAS-9999-0-s006.xls-II_INTERFERON_RESPONSIVE_30GENE-Unnamed_140
Genes (11): PSD4 RBMXL1 RNF186 REV3L PTPN4 RTCB PSMB9 RFTN1 TNIP2 STAR SBF2

Column: CAS-9999-0-s006.xls-II_INTERFERON_RESPONSIVE_30GENE-Unnamed_141
Genes (11): QRICH1 RGS2 TRAF1 RTEL1 RCC1 PSMC3 RNF19B SDC4 PSME1 STX5 REXO2

Column: CAS-9999-0-s006.xls-II_INTERFERON_RESPONSIVE_30GENE-Unnamed_142
Genes (11): RCCD1 RAD51B SERPINI1 SUCO PSMC5 RFPL3 RHBDF2 TRAF2 ROBO3 RTP4 PSME2

Column: CAS-9999-0-s006.xls-II_INTERFERON_RESPONSIVE_30GENE-Unnamed_143
Genes (11): RTL5 RPL11 TRIB3 SESTD1 PTK2B RHOBTB1 TAGAP SART1 PTGS2 RAD51C RHOG

Column: CAS-9999-0-s006.xls-II_INTERFERON_RESPONSIVE_30GENE-Unnamed_144
Genes (11): PTPN1 RNASEH1 RAF1 RPLP1 TSC22D2 TAGLN SCAF1 RIDA PUM3 SH3BGRL2 RXRA

Column: CAS-9999-0-s006.xls-II_INTERFERON_RESPONSIVE_30GENE-Unnamed_145
Genes (11): RIMS2 RSAD1 RNF4 PUS10 TTC19 SCO1 TASOR2 SAV1 PTPN2 SLC26A11 RARRES1

Column: CAS-9999-0-s006.xls-II_INTERFERON_RESPONSIVE_30GENE-Unnamed_146
Genes (11): SEC14L1 RBM44 SEC63 RIMS3 PWP1 SLC41A2 TBX6 URM1 RPLP0 PTPN6 RSAD2

Column: CAS-9999-0-s006.xls-II_INTERFERON_RESPONSIVE_30GENE-Unnamed_147
Genes (11): RMND5A RAPGEF6 USP36 SHC1 SLC49A4 RUVBL2 S100A4 TGIF1 RCC1 SEPTIN8 RAB11FIP4

Column: CAS-9999-0-s006.xls-II_INTERFERON_RESPONSIVE_30GENE-Unnamed_148
Genes (11): RNASE4 SLC36A4 SCAP RAB20 SESN3 SOCS1 SERBP1 RBCK1 THBS3 UTF1 REEP4

Column: CAS-9999-0-s006.xls-II_INTERFERON_RESPONSIVE_30GENE-Unnamed_149
Genes (11): ST3GAL2 SETDB1 RAP2A VGLL2 SH2B3 RIGI TINF2 SLC48A1 ROR1 RFC3 SCML2

Column: CAS-9999-0-s006.xls-II_INTERFERON_RESPONSIVE_30GENE-Unnamed_150
Genes (11): VPS37B RHOG RBMX RIPK1 SFMBT1 SH2D2A TMEM54 SEMA3D ST6GALNAC1 SLC6A6 RPA1

Column: CAS-9999-0-s006.xls-II_INTERFERON_RESPONSIVE_30GENE-Unnamed_151
Genes (11): RNF4 SH3BGRL3 WFIKKN1 RIPK2 TMEM63B SFTPD SEMA3E ST6GALNAC3 RPL15 RHOT1 SLC8B1

Column: CAS-9999-0-s006.xls-II_INTERFERON_RESPONSIVE_30GENE-Unnamed_152
Genes (11): SEMA3G SH3TC1 ZC3H12A RMDN2 RPS6KA2 RNPEP SGO2 SLFN13 SYNE2 TNFAIP3 RNF213

Column: CAS-9999-0-s006.xls-II_INTERFERON_RESPONSIVE_30GENE-Unnamed_153
Genes (11): RTN3 TNFRSF10B RNASEK SYNPO2 SMARCA5 ZFAND2A SH3BGRL2 SLAMF1 RNF31 SERPINF1 RWDD2B

Column: CAS-9999-0-s006.xls-II_INTERFERON_RESPONSIVE_30GENE-Unnamed_154
Genes (10): RXRA ZFPL1 SKA3 RSAD2 RPGRIP1 TARS2 SLC1A4 RYK TNFRSF18 SF3A2

Column: CAS-9999-0-s006.xls-II_INTERFERON_RESPONSIVE_30GENE-Unnamed_155
Genes (11): RTP4 S1PR3 ZMYND12 TDRKH SLCO3A1 SEPTIN11 SLAMF1 SNRPB2 SERINC5 TOR1AIP2 SGSM3

Column: CAS-9999-0-s006.xls-II_INTERFERON_RESPONSIVE_30GENE-Unnamed_156
Genes (10): SAMD9L SLC15A2 SLFN11 SCARB2 TRA2A SH2B3 SHC4 TGM2 SESN1 SNX9

Column: CAS-9999-0-s006.xls-II_INTERFERON_RESPONSIVE_30GENE-Unnamed_157
Genes (10): TMEM176A SLFN12L SHMT2 TRAF1 SCLT1 SLC22A15 SF3B3 SIN3B SAMHD1 SOCS3

Column: CAS-9999-0-s006.xls-II_INTERFERON_RESPONSIVE_30GENE-Unnamed_158
Genes (10): TMEM176B SGSM2 SECTM1 SNTB2 SELENOH SHOC2 SLC25A46 TRIM39 SPATA1 SLC2A4RG

Column: CAS-9999-0-s006.xls-II_INTERFERON_RESPONSIVE_30GENE-Unnamed_159
Genes (9): TMEM255B SLC2A4RG SLC10A7 SELENOP SELP SMARCA5 STX6 SGSM3 TTC19

Column: CAS-9999-0-s006.xls-II_INTERFERON_RESPONSIVE_30GENE-Unnamed_160
Genes (10): TUT7 SUCO TMEM50A SERPING1 SMG7 SLC16A10 SLC11A1 SLC36A4 SEPTIN1 SNX33

Column: CAS-9999-0-s006.xls-II_INTERFERON_RESPONSIVE_30GENE-Unnamed_161
Genes (10): SLAMF7 TRAT1 SFMBT1 SNRNP35 SMARCA5 UHRF2 SWI5 SPC25 SLC16A5 SLC16A6

Column: CAS-9999-0-s006.xls-II_INTERFERON_RESPONSIVE_30GENE-Unnamed_162
Genes (9): SLC25A6 SRGN SLC25A28 VAMP2 SMDT1 TAP2 SLC36A1 SH3BGRL TRPM6

Column: CAS-9999-0-s006.xls-II_INTERFERON_RESPONSIVE_30GENE-Unnamed_163
Genes (10): SMPD4 TTBK1 SH3BGRL2 ST8SIA1 VEGFA SOCS1 SPINT3 SQLE TBXAS1 SLC38A7

Column: CAS-9999-0-s006.xls-II_INTERFERON_RESPONSIVE_30GENE-Unnamed_164
Genes (9): SPTAN1 VPS37B SLC4A7 TEFM SKA3 STAT5B SRP54 SOCS3 TXK

Column: CAS-9999-0-s006.xls-II_INTERFERON_RESPONSIVE_30GENE-Unnamed_165
Genes (10): SLC7A8 TEX261 SNRPA1 WNK1 SLC16A1 UPP1 STOM SSR1 SOD2 SRGN

Column: CAS-9999-0-s006.xls-II_INTERFERON_RESPONSIVE_30GENE-Unnamed_166
Genes (10): SLC25A13 WSB1 SLCO2B1 UROD SP110 SRSF3 SPMIP4 TICRR SURF4 STAT3

Column: CAS-9999-0-s006.xls-II_INTERFERON_RESPONSIVE_30GENE-Unnamed_167
Genes (9): SMAP1 TM9SF4 VAX2 STX18 YTHDC1 SRBD1 SPPL2A SUSD6 SLC35A3

Column: CAS-9999-0-s006.xls-II_INTERFERON_RESPONSIVE_30GENE-Unnamed_168
Genes (10): SMS SV2A WDTC1 STEAP4 SRI SMARCA5 SSBP4 SLC35D4 SYVN1 ZC3H12A

Column: CAS-9999-0-s006.xls-II_INTERFERON_RESPONSIVE_30GENE-Unnamed_169
Genes (10): ZC3HAV1 SYNE1 STARD9 SSPN STIMATE ZBTB20 SMC5 SULF1 TMEM273 TFEB

Column: CAS-9999-0-s006.xls-II_INTERFERON_RESPONSIVE_30GENE-Unnamed_170
Genes (10): TFF1 SYT11 STRAP STOML1 TMEM40 ZFAND2A ST3GAL5 SMDT1 SWAP70 ZNRF3

Column: CAS-9999-0-s006.xls-II_INTERFERON_RESPONSIVE_30GENE-Unnamed_171
Genes (9): SUPT16H ZUP1 TAF1C TM7SF2 SMPD4 ST8SIA4 TMEM86B SYTL3 SURF2

Column: CAS-9999-0-s006.xls-II_INTERFERON_RESPONSIVE_30GENE-Unnamed_172
Genes (8): SSX2IP TCEANC SYCP2 STAT1 TMED7 TNFAIP6 TBX21 TAL1

Column: CAS-9999-0-s006.xls-II_INTERFERON_RESPONSIVE_30GENE-Unnamed_173
Genes (8): TOMM70 STAT2 STAC2 FAABTP TAF6 TICRR TESC TCIRG1

Column: CAS-9999-0-s006.xls-II_INTERFERON_RESPONSIVE_30GENE-Unnamed_174
Genes (8): TOR1A TENT5C TLCD3A STARD9 TBC1D8 STAT3 TNFRSF12A THBS3

Column: CAS-9999-0-s006.xls-II_INTERFERON_RESPONSIVE_30GENE-Unnamed_175
Genes (8): STAT4 TIAM1 TRAFD1 TMEM127 STRAP TNFRSF21 TGFBR3 TMEM38B

Column: CAS-9999-0-s006.xls-II_INTERFERON_RESPONSIVE_30GENE-Unnamed_176
Genes (8): TOMM34 TMEM62 STX18 THBS1 TAP1 TRAK1 TLCD3A TMPO

Column: CAS-9999-0-s006.xls-II_INTERFERON_RESPONSIVE_30GENE-Unnamed_177
Genes (8): TLR5 TIGIT TRIB1 TOE1 TMOD2 TP53INP2 SUCO TAPBP

Column: CAS-9999-0-s006.xls-II_INTERFERON_RESPONSIVE_30GENE-Unnamed_178
Genes (7): TDRD7 TM9SF1 TRMT10C TOMM40 TBC1D31 TNFRSF1B TRAPPC14

Column: CAS-9999-0-s006.xls-II_INTERFERON_RESPONSIVE_30GENE-Unnamed_179
Genes (8): TRMT61A TRIM66 TMEM106C TEX9 TMT1B TNIP3 TRPM7 TRMT13

Column: CAS-9999-0-s006.xls-II_INTERFERON_RESPONSIVE_30GENE-Unnamed_180
Genes (8): TNFAIP2 THAP1 TOLLIP TSR1 TNFRSF21 TSPAN12 TUBD1 TSC22D3

Column: CAS-9999-0-s006.xls-II_INTERFERON_RESPONSIVE_30GENE-Unnamed_181
Genes (8): TSPOAP1 TSSC4 TNFAIP3 THOC6 UBE2F TNFSF12 TOM1 TUBGCP2

Column: CAS-9999-0-s006.xls-II_INTERFERON_RESPONSIVE_30GENE-Unnamed_182
Genes (8): UBE2I TINF2 TTC39B TOX TWF1 TTC12 TNFAIP6 TPD52L1

Column: CAS-9999-0-s006.xls-II_INTERFERON_RESPONSIVE_30GENE-Unnamed_183
Genes (8): TNFSF10 UBE2N TMEM165 TXNIP TRAK1 TP53INP1 TTC19 UBQLN1

Column: CAS-9999-0-s006.xls-II_INTERFERON_RESPONSIVE_30GENE-Unnamed_184
Genes (8): USP1 TRAIP TOR1B UBTF TUBB4B UBE2S TRIB1 TRANK1

Column: CAS-9999-0-s006.xls-II_INTERFERON_RESPONSIVE_30GENE-Unnamed_185
Genes (8): TRAFD1 TRIP12 UBXN2A TTC3 UIMC1 USP2 TUBGCP5 TSEN54

Column: CAS-9999-0-s006.xls-II_INTERFERON_RESPONSIVE_30GENE-Unnamed_186
Genes (8): TULP4 TRIM14 UQCRQ USP37 UROS TSHR TYK2 UBA2

Column: CAS-9999-0-s006.xls-II_INTERFERON_RESPONSIVE_30GENE-Unnamed_187
Genes (8): USO1 UBA5 TYMS UBE2L6 USF2 TSPAN18 UTP4 TRIM21

Column: CAS-9999-0-s006.xls-II_INTERFERON_RESPONSIVE_30GENE-Unnamed_188
Genes (8): UBOX5 VAMP2 UBE2E3 VCP UBAC2 TTYH2 TRIM25 USP5

Column: CAS-9999-0-s006.xls-II_INTERFERON_RESPONSIVE_30GENE-Unnamed_189
Genes (8): UCK2 UBE2K VAT1L TRIM26 VCPKMT UBE4B USP11 VEGFA

Column: CAS-9999-0-s006.xls-II_INTERFERON_RESPONSIVE_30GENE-Unnamed_190
Genes (8): VDAC1 UNC13B ULK1 TXNIP VCP VOPP1 USP18 UCHL5

Column: CAS-9999-0-s006.xls-II_INTERFERON_RESPONSIVE_30GENE-Unnamed_191
Genes (8): UST UROD UBE2L6 VPS8 VAMP8 UFL1 VPS45 WDR44

Column: CAS-9999-0-s006.xls-II_INTERFERON_RESPONSIVE_30GENE-Unnamed_192
Genes (8): WDR18 WDR81 VCP WDR12 UPP1 VIM VSIG10 USP1

Column: CAS-9999-0-s006.xls-II_INTERFERON_RESPONSIVE_30GENE-Unnamed_193
Genes (8): WEE1 WDR90 VSIG4 USP18 WWTR1 WDR6 WBP11 USP11

Column: CAS-9999-0-s006.xls-II_INTERFERON_RESPONSIVE_30GENE-Unnamed_194
Genes (8): WRAP53 WNK1 VAMP5 USP2 WDR6 XPOT WDR77 WSB2

Column: CAS-9999-0-s006.xls-II_INTERFERON_RESPONSIVE_30GENE-Unnamed_195
Genes (8): VDAC1 WNT10B XRCC6 YJU2 ZFHX3 VAMP8 ZKSCAN8 ZC3H12A

Column: CAS-9999-0-s006.xls-II_INTERFERON_RESPONSIVE_30GENE-Unnamed_196
Genes (8): YARS1 VCAM1 XPOT ZCCHC4 ZEB2 WDR35 ZFP36L2 ZNF551

Column: CAS-9999-0-s006.xls-II_INTERFERON_RESPONSIVE_30GENE-Unnamed_197
Genes (8): ZMIZ1 WDR90 WARS1 ZEB2 ZC3H15 ZNHIT1 ZNF335 YARS1

Column: CAS-9999-0-s006.xls-II_INTERFERON_RESPONSIVE_30GENE-Unnamed_198
Genes (7): YTHDF1 XAF1 ZFAND4 ZNF487 ZMYND11 ZFP91 ZFAND2B

Column: CAS-9999-0-s006.xls-II_INTERFERON_RESPONSIVE_30GENE-Unnamed_199
Genes (6): ZFAND2A ZNF573 XCL1 ZFP91 ZMYM1 ZMIZ1

Column: CAS-9999-0-s006.xls-II_INTERFERON_RESPONSIVE_30GENE-Unnamed_200
Genes (6): ZNF207 ZBP1 ZWILCH ZNF710 ZNF227 ZNF324B

Column: CAS-9999-0-s006.xls-II_INTERFERON_RESPONSIVE_30GENE-Unnamed_201
Genes (5): ZNF8 ZNF768 ZNFX1 ZNF518B ZNF280D
